Paper: PMC9749333 (part 2 of 3)
Gene lists read by software from the paper's tables and supplementary files (Rummagene). Names were converted to human gene symbols, whatever the organism studied; row order is not kept.

Column: 12967_2022_3777_MOESM2_ESM.xls-2-SignificantBioPathways-Unnamed_80
Caption: Figure S14. The full list of DEGs and pathways is presented in Additional file **2**  Additional file 2: The full list of DEGs and pathways
Genes (15): DEAF1 CXCL10 CSTB NMB KRT86 CST1 TUBA3D FBN2 COL4A5 GFER CAV1 DEFA5 FAM3B CNR1 COL19A1

Column: 12967_2022_3777_MOESM2_ESM.xls-2-SignificantBioPathways-Unnamed_81
Caption: Figure S14. The full list of DEGs and pathways is presented in Additional file **2**  Additional file 2: The full list of DEGs and pathways
Genes (14): DEFA6 DEFB1 FAM3C COL1A1 TUBA3E FBN3 CST11 GH1 CPE COL4A6 CSTL1 NPFF CCN1 CXCL11

Column: 12967_2022_3777_MOESM2_ESM.xls-2-SignificantBioPathways-Unnamed_82
Caption: Figure S14. The full list of DEGs and pathways is presented in Additional file **2**  Additional file 2: The full list of DEGs and pathways
Genes (15): TUBA4A CXCL12 NPPA FGA CCN2 CPLX1 FAM3D DHH DEFB1 CTSB COL1A2 CST2 GH2 KRT9 COL5A1

Column: 12967_2022_3777_MOESM2_ESM.xls-2-SignificantBioPathways-Unnamed_83
Caption: Figure S14. The full list of DEGs and pathways is presented in Additional file **2**  Additional file 2: The full list of DEGs and pathways
Genes (15): CST3 FASLG DEFB118 CD109 COL5A2 NPPB TUBA4B FGB CXCL13 CPLX2 COL22A1 DIAPH2 GMFB KRTAP1-1 CTSZ

Column: 12967_2022_3777_MOESM2_ESM.xls-2-SignificantBioPathways-Unnamed_84
Caption: Figure S14. The full list of DEGs and pathways is presented in Additional file **2**  Additional file 2: The full list of DEGs and pathways
Genes (15): CPLX3 NPPC TUBA8 KRTAP1-3 COL23A1 CD27 FGG CXCL14 DLD DDRGK1 FGF2 GMFG COL5A3 DEFB126 CST4

Column: 12967_2022_3777_MOESM2_ESM.xls-2-SignificantBioPathways-Unnamed_85
Caption: Figure S14. The full list of DEGs and pathways is presented in Additional file **2**  Additional file 2: The full list of DEGs and pathways
Genes (15): FLT3LG DDX3X COL24A1 CPLX4 FGL2 COL6A5 KRTAP1-4 DMC1 GPI NPY CST5 CXCL16 DEFB127 CD44 TUBAL3

Column: 12967_2022_3777_MOESM2_ESM.xls-2-SignificantBioPathways-Unnamed_86
Caption: Figure S14. The full list of DEGs and pathways is presented in Additional file **2**  Additional file 2: The full list of DEGs and pathways
Genes (15): KRTAP1-5 DMRT1 DHCR24 DEFB4A CPT1A CDKN2D CXCL2 COL27A1 GRN NTS COL6A6 CST6 FMOD TUBB GDF1

Column: 12967_2022_3777_MOESM2_ESM.xls-2-SignificantBioPathways-Unnamed_87
Caption: Figure S14. The full list of DEGs and pathways is presented in Additional file **2**  Additional file 2: The full list of DEGs and pathways
Genes (15): TUBB1 CST7 KRTAP10-1 FN1 DMBT1 OSTN HBEGF CFLAR COL28A1 CXCL3 DMRTA1 COL8A1 CREB1 DNAJB6 GDF10

Column: 12967_2022_3777_MOESM2_ESM.xls-2-SignificantBioPathways-Unnamed_88
Caption: Figure S14. The full list of DEGs and pathways is presented in Additional file **2**  Additional file 2: The full list of DEGs and pathways
Genes (15): OXT DMRTB1 COL2A1 DNAJC1 HDGF CXCL5 TUBB2A FRAS1 KRTAP10-10 GDF11 CIDEB CST8 EBI3 CRH COL8A2

Column: 12967_2022_3777_MOESM2_ESM.xls-2-SignificantBioPathways-Unnamed_89
Caption: Figure S14. The full list of DEGs and pathways is presented in Additional file **2**  Additional file 2: The full list of DEGs and pathways
Genes (15): TUBB2B HDGFL3 CST9 COL9A1 CRHBP GP2 DMRTC2 KRTAP10-11 CXCL6 COL3A1 ELANE PENK CLDN3 DPEP1 GDF15

Column: 12967_2022_3777_MOESM2_ESM.xls-2-SignificantBioPathways-Unnamed_90
Caption: Figure S14. The full list of DEGs and pathways is presented in Additional file **2**  Additional file 2: The full list of DEGs and pathways
Genes (15): ECM1 HGF HAPLN1 CLDN4 CRHR1 PMCH CXCL8 KRTAP10-12 DNAH1 COL9A2 GDF2 TUBB3 CST9L EXO1 COL4A1

Column: 12967_2022_3777_MOESM2_ESM.xls-2-SignificantBioPathways-Unnamed_91
Caption: Figure S14. The full list of DEGs and pathways is presented in Additional file **2**  Additional file 2: The full list of DEGs and pathways
Genes (13): COL4A2 GDF3 TUBB4A F2 CLEC7A HMCN1 IGF1 DND1 EFNA1 COL9A3 CXCL9 KRTAP10-2 CRY1

Column: 12967_2022_3777_MOESM2_ESM.xls-2-SignificantBioPathways-Unnamed_92
Caption: Figure S14. The full list of DEGs and pathways is presented in Additional file **2**  Additional file 2: The full list of DEGs and pathways
Genes (15): FAM3A KRTAP10-3 CSTA COLGALT1 CRY2 DEFB1 GDF5 CLPX PNOC TUBB4B HMCN2 IGF2 COL4A3 DNMT3A EIF3H

Column: 12967_2022_3777_MOESM2_ESM.xls-2-SignificantBioPathways-Unnamed_93
Caption: Figure S14. The full list of DEGs and pathways is presented in Additional file **2**  Additional file 2: The full list of DEGs and pathways
Genes (15): CSPG5 POMC PANO1 TUBB6 KRTAP10-4 DEFB103A COLGALT2 DNMT3L COL4A4 COL28A1 FCER2 IL10 HSPG2 CSTB GDF6

Column: 12967_2022_3777_MOESM2_ESM.xls-2-SignificantBioPathways-Unnamed_94
Caption: Figure S14. The full list of DEGs and pathways is presented in Additional file **2**  Additional file 2: The full list of DEGs and pathways
Genes (15): EPHA4 KRTAP10-5 COL4A5 COL4A3 CSTL1 FCGR2B GDF7 IL11 IGFBP7 DPY19L2 TUBB8 PPY CTBP2 DEFB103B COLQ

Column: 12967_2022_3777_MOESM2_ESM.xls-2-SignificantBioPathways-Unnamed_95
Caption: Figure S14. The full list of DEGs and pathways is presented in Additional file **2**  Additional file 2: The full list of DEGs and pathways
Genes (14): IMPG1 CXCL12 CTSB COL4A6 FCN1 GDF9 EPPIN TUBB8B KRTAP10-6 COL6A3 DEFB106A PRL IL12A COMP

Column: 12967_2022_3777_MOESM2_ESM.xls-2-SignificantBioPathways-Unnamed_96
Caption: Figure S14. The full list of DEGs and pathways is presented in Additional file **2**  Additional file 2: The full list of DEGs and pathways
Genes (14): CPB2 TUBD1 DAB2IP IMPG2 F2 DEFB106B IL12B KRTAP10-7 CYB5R4 GPI FCN2 COL5A1 PRLH COL7A1

Column: 12967_2022_3777_MOESM2_ESM.xls-2-SignificantBioPathways-Unnamed_97
Caption: Figure S14. The full list of DEGs and pathways is presented in Additional file **2**  Additional file 2: The full list of DEGs and pathways
Genes (15): FCN3 F8A1 LAMA1 PTH CPAMD8 DDX3X CREB3L1 KRTAP10-8 IL2 TUBE1 COL5A2 GREM1 DRC7 DEFB109B CYP19A1

Column: 12967_2022_3777_MOESM2_ESM.xls-2-SignificantBioPathways-Unnamed_98
Caption: Figure S14. The full list of DEGs and pathways is presented in Additional file **2**  Additional file 2: The full list of DEGs and pathways
Genes (15): PTHLH CRISPLD2 LAMA2 TUBG1 DEFB130A F8A2 DFFA CR1 KRTAP10-9 DZIP1 IL3 DAB2 GREM2 COL5A3 FGA

Column: 12967_2022_3777_MOESM2_ESM.xls-2-SignificantBioPathways-Unnamed_99
Caption: Figure S14. The full list of DEGs and pathways is presented in Additional file **2**  Additional file 2: The full list of DEGs and pathways
Genes (15): COL6A1 F8A3 TUBG2 IL34 PYY CRTAP CRADD EDN1 KRTAP11-1 LAMA3 DEFB130B GRN DHCR24 FGB DNAJC5

Column: 12967_2022_3777_MOESM2_ESM.xls-2-SignificantBioPathways-Unnamed_100
Caption: Figure S14. The full list of DEGs and pathways is presented in Additional file **2**  Additional file 2: The full list of DEGs and pathways
Genes (14): EDNRA CRB2 IL4 HMGB1 FOXJ1 COL6A2 DEFB4A CSGALNACT1 DOC2A FABP1 KRTAP12-1 LAMA4 DNAJB6 TUBGCP3

Column: 12967_2022_3777_MOESM2_ESM.xls-2-SignificantBioPathways-Unnamed_101
Caption: Figure S14. The full list of DEGs and pathways is presented in Additional file **2**  Additional file 2: The full list of DEGs and pathways
Genes (15): CST3 IFNA1 TUBGCP4 IL5 DPEP1 EFCAB9 QRFP COL6A3 CRIM1 FETUB KRTAP12-2 DOC2B GALP LAMA5 DLG4

Column: 12967_2022_3777_MOESM2_ESM.xls-2-SignificantBioPathways-Unnamed_102
Caption: Figure S14. The full list of DEGs and pathways is presented in Additional file **2**  Additional file 2: The full list of DEGs and pathways
Genes (15): LAMB1 ECM1 KRTAP12-3 FHIT EHMT2 DRD1 VILL IL6 RETN IFNA10 CRYAB DNAJA1 GAPDH CTSG COL7A1

Column: 12967_2022_3777_MOESM2_ESM.xls-2-SignificantBioPathways-Unnamed_103
Caption: Figure S14. The full list of DEGs and pathways is presented in Additional file **2**  Additional file 2: The full list of DEGs and pathways
Genes (15): FNIP1 CTSK CSN2 COL8A1 GATA3 DNM2 VIM IFNA13 EGLN1 IL7 DRD2 RETNLB EIF2S2 KRTAP12-4 LAMB2

Column: 12967_2022_3777_MOESM2_ESM.xls-2-SignificantBioPathways-Unnamed_104
Caption: Figure S14. The full list of DEGs and pathways is presented in Additional file **2**  Additional file 2: The full list of DEGs and pathways
Genes (15): COL8A2 CSNK2A1 GATA6 IL9 KRTAP13-1 DNM3 ELSPBP1 CTSS YEATS4 RLN1 IFNA14 LAMB3 FURIN DRD3 EPPIN

Column: 12967_2022_3777_MOESM2_ESM.xls-2-SignificantBioPathways-Unnamed_105
Caption: Figure S14. The full list of DEGs and pathways is presented in Additional file **2**  Additional file 2: The full list of DEGs and pathways
Genes (14): EQTN DRD3 GNLY RLN2 IFNA16 GABARAPL2 COL9A1 KRTAP13-2 F11R DTNBP1 LAMB4 CST1 CTSV INHA

Column: 12967_2022_3777_MOESM2_ESM.xls-2-SignificantBioPathways-Unnamed_106
Caption: Figure S14. The full list of DEGs and pathways is presented in Additional file **2**  Additional file 2: The full list of DEGs and pathways
Genes (13): CYP1B1 GAPDH IFNA17 LAMC1 ERCC1 DVL1 CST11 KRTAP13-3 COL9A2 INHBA RLN3 GPI FABP1

Column: 12967_2022_3777_MOESM2_ESM.xls-2-SignificantBioPathways-Unnamed_107
Caption: Figure S14. The full list of DEGs and pathways is presented in Additional file **2**  Additional file 2: The full list of DEGs and pathways
Genes (14): LAMC2 IFNA2 DAG1 KRTAP13-4 FETUB COL9A3 EDN1 DVL2 SCT EREG INHBB GAS1 GPR183 CST2

Column: 12967_2022_3777_MOESM2_ESM.xls-2-SignificantBioPathways-Unnamed_108
Caption: Figure S14. The full list of DEGs and pathways is presented in Additional file **2**  Additional file 2: The full list of DEGs and pathways
Genes (14): IFNA21 COLGALT1 SPX LTBP1 CST3 DVL3 DDR1 INHBC EDN3 FICD ETV6 H2BC10 KRTAP15-1 GAS6

Column: 12967_2022_3777_MOESM2_ESM.xls-2-SignificantBioPathways-Unnamed_109
Caption: Figure S14. The full list of DEGs and pathways is presented in Additional file **2**  Additional file 2: The full list of DEGs and pathways
Genes (14): COLQ IFNA4 CST4 SST EDN1 GIPC1 DDR2 LTBP2 KRTAP16-1 H2BC11 INHBE EDNRB FABP9 FKBP1A

Column: 12967_2022_3777_MOESM2_ESM.xls-2-SignificantBioPathways-Unnamed_110
Caption: Figure S14. The full list of DEGs and pathways is presented in Additional file **2**  Additional file 2: The full list of DEGs and pathways
Genes (14): FKBP1B JAG1 DMP1 FAM9A IFNA5 EFNA5 GLG1 EDN2 STC1 LTBP4 COMP CST5 H2BC12 KRTAP17-1

Column: 12967_2022_3777_MOESM2_ESM.xls-2-SignificantBioPathways-Unnamed_111
Caption: Figure S14. The full list of DEGs and pathways is presented in Additional file **2**  Additional file 2: The full list of DEGs and pathways
Genes (14): EDN3 STC2 FAM9B CPB2 IFNA6 LUM KRTAP19-1 CST6 FNIP1 DNAJB6 JAG2 EIPR1 GPC3 H2BC21

Column: 12967_2022_3777_MOESM2_ESM.xls-2-SignificantBioPathways-Unnamed_112
Caption: Figure S14. The full list of DEGs and pathways is presented in Additional file **2**  Additional file 2: The full list of DEGs and pathways
Genes (14): KITLG KRTAP19-2 GPI H2BC4 IFNA7 TG CST7 ENSA FURIN FAM9C MARCOL CREB3L1 DPP4 EDNRB

Column: 12967_2022_3777_MOESM2_ESM.xls-2-SignificantBioPathways-Unnamed_113
Caption: Figure S14. The full list of DEGs and pathways is presented in Additional file **2**  Additional file 2: The full list of DEGs and pathways
Genes (14): FCN1 H2BC6 FANCA MATN1 FZD10 GPX1 EPHA5 CRISPLD2 IFNA8 CST8 DPT KRTAP19-3 THPO LACRT

Column: 12967_2022_3777_MOESM2_ESM.xls-2-SignificantBioPathways-Unnamed_114
Caption: Figure S14. The full list of DEGs and pathways is presented in Additional file **2**  Additional file 2: The full list of DEGs and pathways
Genes (14): H2BC7 MATN2 IFNB1 CST9 FANCC FEM1A GAPDH HDAC6 LEFTY1 ERC2 TRH CRTAP ECM2 KRTAP19-4

Column: 12967_2022_3777_MOESM2_ESM.xls-2-SignificantBioPathways-Unnamed_115
Caption: Figure S14. The full list of DEGs and pathways is presented in Additional file **2**  Additional file 2: The full list of DEGs and pathways
Genes (14): EFEMP2 MATN3 GAS6 KRTAP19-5 FLNA CSGALNACT1 HFE IFNE H2BC8 FANCG LEFTY2 CST9L TSHB EXOC3L1

Column: 12967_2022_3777_MOESM2_ESM.xls-2-SignificantBioPathways-Unnamed_116
Caption: Figure S14. The full list of DEGs and pathways is presented in Additional file **2**  Additional file 2: The full list of DEGs and pathways
Genes (13): CST3 HGF GCHFR LIF F2R FPR1 H2BC12L IFNG KRTAP19-6 MEPE FBXO5 EGFL6 TTR

Column: 12967_2022_3777_MOESM2_ESM.xls-2-SignificantBioPathways-Unnamed_117
Caption: Figure S14. The full list of DEGs and pathways is presented in Additional file **2**  Additional file 2: The full list of DEGs and pathways
Genes (14): HIPK2 KRTAP19-7 CSTA CTRB1 IFNK MACC1 FYN GMIP FBXW11 UCN HLA-A EGFLAM F2RL1 MFAP2

Column: 12967_2022_3777_MOESM2_ESM.xls-2-SignificantBioPathways-Unnamed_118
Caption: Figure S14. The full list of DEGs and pathways is presented in Additional file **2**  Additional file 2: The full list of DEGs and pathways
Genes (14): HMSD MANF HLA-DQB1 KRTAP19-8 CTRB2 IFNL1 GNAI2 FIGLA MFAP4 FAM3B UCN2 ELANE FZD1 CSTB

Column: 12967_2022_3777_MOESM2_ESM.xls-2-SignificantBioPathways-Unnamed_119
Caption: Figure S14. The full list of DEGs and pathways is presented in Additional file **2**  Additional file 2: The full list of DEGs and pathways
Genes (14): FIGNL1 CSTL1 FZD7 CTSG GNAT1 UCN3 MFAP5 FAM3D MDK KRTAP2-1 ELF3 HLA-DRB1 HRG IFNL2

Column: 12967_2022_3777_MOESM2_ESM.xls-2-SignificantBioPathways-Unnamed_120
Caption: Figure S14. The full list of DEGs and pathways is presented in Additional file **2**  Additional file 2: The full list of DEGs and pathways
Genes (14): CTSK HLA-E MFGE8 ELN GAL GPC3 CTSB FBXL20 FKBP6 KRTAP2-3 IFNL3 UTS2 HSP90AB1 MIA

Column: 12967_2022_3777_MOESM2_ESM.xls-2-SignificantBioPathways-Unnamed_121
Caption: Figure S14. The full list of DEGs and pathways is presented in Additional file **2**  Additional file 2: The full list of DEGs and pathways
Genes (14): MGP CTSL FFAR1 EMILIN1 MSTN GCG HMGN2 IFI16 CTSD FMN2 KRTAP2-4 IFNL4 UTS2B GPI

Column: 12967_2022_3777_MOESM2_ESM.xls-2-SignificantBioPathways-Unnamed_122
Caption: Figure S14. The full list of DEGs and pathways is presented in Additional file **2**  Additional file 2: The full list of DEGs and pathways
Genes (14): IFNW1 NENF CTSS GHRH IFI6 FFAR2 GPSM1 MMRN1 KRTAP20-1 VGF HPX CTSH ENG FNDC3A

Column: 12967_2022_3777_MOESM2_ESM.xls-2-SignificantBioPathways-Unnamed_123
Caption: Figure S14. The full list of DEGs and pathways is presented in Additional file **2**  Additional file 2: The full list of DEGs and pathways
Genes (14): VIP IL10 KRTAP20-2 FOLR1 FFAR3 HRG NGF ERCC2 GPX1 GHRL CTSV IGBP1 MMRN2 CYCS

Column: 12967_2022_3777_MOESM2_ESM.xls-2-SignificantBioPathways-Unnamed_124
Caption: Figure S14. The full list of DEGs and pathways is presented in Additional file **2**  Additional file 2: The full list of DEGs and pathways
Genes (13): MUC17 FOLR2 IFNA1 NODAL CYP1B1 IL11 IL10 CYFIP2 ERO1A FFAR4 GSK3B KRTAP20-3 GIP

Column: 12967_2022_3777_MOESM2_ESM.xls-2-SignificantBioPathways-Unnamed_125
Caption: Figure S14. The full list of DEGs and pathways is presented in Additional file **2**  Additional file 2: The full list of DEGs and pathways
Genes (13): IL1R2 IFNA10 GZMA GNA11 FGA DAG1 EXOC8 DAP NRG1 IL12A FOLR3 MUC3A KRTAP20-4

Column: 12967_2022_3777_MOESM2_ESM.xls-2-SignificantBioPathways-Unnamed_126
Caption: Figure S14. The full list of DEGs and pathways is presented in Additional file **2**  Additional file 2: The full list of DEGs and pathways
Genes (13): DCN NRG2 DAPK1 KRTAP21-1 FGB IL9 FOSL1 MUC4 EXT1 IL12B HDAC9 GNA12 IFNA13

Column: 12967_2022_3777_MOESM2_ESM.xls-2-SignificantBioPathways-Unnamed_127
Caption: Figure S14. The full list of DEGs and pathways is presented in Additional file **2**  Additional file 2: The full list of DEGs and pathways
Genes (13): IL13 KRTAP21-2 HGF MUC5AC FAP NRG3 FGF20 FOXC1 DDR1 IFNA14 INS GNA13 DDRGK1

Column: 12967_2022_3777_MOESM2_ESM.xls-2-SignificantBioPathways-Unnamed_128
Caption: Figure S14. The full list of DEGs and pathways is presented in Additional file **2**  Additional file 2: The full list of DEGs and pathways
Genes (13): MUC6 IFNA16 FBLN1 KRTAP21-3 NRG4 GNA14 IL15 DDX3X HMSD FOXJ2 DDR2 ITIH1 FGF23

Column: 12967_2022_3777_MOESM2_ESM.xls-2-SignificantBioPathways-Unnamed_129
Caption: Figure S14. The full list of DEGs and pathways is presented in Additional file **2**  Additional file 2: The full list of DEGs and pathways
Genes (13): FBLN2 GNA15 HRAS DELE1 IFNA17 KRTAP22-1 FOXJ3 MXRA5 ITIH2 IL16 FGG DMP1 NRTN

Column: 12967_2022_3777_MOESM2_ESM.xls-2-SignificantBioPathways-Unnamed_130
Caption: Figure S14. The full list of DEGs and pathways is presented in Additional file **2**  Additional file 2: The full list of DEGs and pathways
Genes (13): FKBP1B HRG NTF3 DHCR24 FOXL2 KRTAP22-2 IFNA2 IL17A GNAI1 DNAJB6 ITIH3 FBLN5 NID1

Column: 12967_2022_3777_MOESM2_ESM.xls-2-SignificantBioPathways-Unnamed_131
Caption: Figure S14. The full list of DEGs and pathways is presented in Additional file **2**  Additional file 2: The full list of DEGs and pathways
Genes (13): FMR1 KRTAP23-1 DPP4 DIABLO GNAI2 NTF4 FERMT1 NID2 IFNA21 IL17B IFI16 ITIH4 FOXO3

Column: 12967_2022_3777_MOESM2_ESM.xls-2-SignificantBioPathways-Unnamed_132
Caption: Figure S14. The full list of DEGs and pathways is presented in Additional file **2**  Additional file 2: The full list of DEGs and pathways
Genes (13): FGFR4 NPNT FSCN3 DPT OGN ITIH5 IL17C IFNA4 FOXA2 DLC1 GNAI3 IFI6 KRTAP24-1

Column: 12967_2022_3777_MOESM2_ESM.xls-2-SignificantBioPathways-Unnamed_133
Caption: Figure S14. The full list of DEGs and pathways is presented in Additional file **2**  Additional file 2: The full list of DEGs and pathways
Genes (13): DNAJB6 FOXD1 FKBP10 IGBP1 GNAL ITIH6 IL17D DSPP IFNA5 OSGIN1 FSHB KRTAP25-1 OGN

Column: 12967_2022_3777_MOESM2_ESM.xls-2-SignificantBioPathways-Unnamed_134
Caption: Figure S14. The full list of DEGs and pathways is presented in Additional file **2**  Additional file 2: The full list of DEGs and pathways
Genes (13): ECM2 KRTAP26-1 FOXL2 OSGIN2 OIT3 KLF4 IFNA6 DPEP1 IL17F IKBKB FLOT1 GNAO1 FSHR

Column: 12967_2022_3777_MOESM2_ESM.xls-2-SignificantBioPathways-Unnamed_135
Caption: Figure S14. The full list of DEGs and pathways is presented in Additional file **2**  Additional file 2: The full list of DEGs and pathways
Genes (13): EFEMP2 KRTAP27-1 ECM1 FSIP2 OPTC FLRT2 IL9 KLHL40 IFNA7 IL18 FZD4 GNAQ OSM

Column: 12967_2022_3777_MOESM2_ESM.xls-2-SignificantBioPathways-Unnamed_136
Caption: Figure S14. The full list of DEGs and pathways is presented in Additional file **2**  Additional file 2: The full list of DEGs and pathways
Genes (13): PDGFA ITIH1 OTOL1 FMOD EGFL6 KNG1 GNAS EFNA1 FZD4 KRTAP29-1 G6PC2 IFNA8 IL19

Column: 12967_2022_3777_MOESM2_ESM.xls-2-SignificantBioPathways-Unnamed_137
Caption: Figure S14. The full list of DEGs and pathways is presented in Additional file **2**  Additional file 2: The full list of DEGs and pathways
Genes (13): ITIH2 EFNA3 PCOLCE FOXC1 GALNTL5 PDGFB GNAT1 IFNB1 GABBR1 EGFLAM KRTAP3-1 LAMP3 IL1A

Column: 12967_2022_3777_MOESM2_ESM.xls-2-SignificantBioPathways-Unnamed_138
Caption: Figure S14. The full list of DEGs and pathways is presented in Additional file **2**  Additional file 2: The full list of DEGs and pathways
Genes (13): GDF9 LAMTOR5 FOXC2 IFNE IL1B GAL EGLN3 KRTAP3-2 PDGFC ELANE PODN GNAT2 ITIH3

Column: 12967_2022_3777_MOESM2_ESM.xls-2-SignificantBioPathways-Unnamed_139
Caption: Figure S14. The full list of DEGs and pathways is presented in Additional file **2**  Additional file 2: The full list of DEGs and pathways
Genes (13): POSTN LCN1 EIF2AK3 FOXF1 GALR1 KRTAP3-3 ELF3 PDGFD GK2 ITIH4 IFNG IL38 GNAT3

Column: 12967_2022_3777_MOESM2_ESM.xls-2-SignificantBioPathways-Unnamed_140
Caption: Figure S14. The full list of DEGs and pathways is presented in Additional file **2**  Additional file 2: The full list of DEGs and pathways
Genes (13): ELN KRTAP4-1 IL1RN IFNK GMCL1 ITIH5 EPHA4 LPA GATA3 PRELP GNAZ PGF FOXF2

Column: 12967_2022_3777_MOESM2_ESM.xls-2-SignificantBioPathways-Unnamed_141
Caption: Figure S14. The full list of DEGs and pathways is presented in Additional file **2**  Additional file 2: The full list of DEGs and pathways
Genes (13): FSCN1 GPHA2 PRG2 ITIH6 IL2 KRTAP4-11 LRIG2 EPHA7 GMCL2 IFNW1 EMILIN1 GCG PPBP

Column: 12967_2022_3777_MOESM2_ESM.xls-2-SignificantBioPathways-Unnamed_142
Caption: Figure S14. The full list of DEGs and pathways is presented in Additional file **2**  Additional file 2: The full list of DEGs and pathways
Genes (12): KRTAP4-12 GCK PROK1 PRG3 LRP1 ENG GPR149 FURIN EPPIN IL20 KDM5A GPHB5

Column: 12967_2022_3777_MOESM2_ESM.xls-2-SignificantBioPathways-Unnamed_143
Caption: Figure S14. The full list of DEGs and pathways is presented in Additional file **2**  Additional file 2: The full list of DEGs and pathways
Genes (12): LRRK2 KRTAP4-2 GDF9 PRG4 PSPN IL21 GPRASP2 F2R KLF4 GAS2 H1-7 ERCC2

Column: 12967_2022_3777_MOESM2_ESM.xls-2-SignificantBioPathways-Unnamed_144
Caption: Figure S14. The full list of DEGs and pathways is presented in Additional file **2**  Additional file 2: The full list of DEGs and pathways
Genes (11): KLRC4-KLRK1 KRTAP4-3 PXDN LTF GPRC5B GDNF F3 PTN GAS6 IL22 ERO1A

Column: 12967_2022_3777_MOESM2_ESM.xls-2-SignificantBioPathways-Unnamed_145
Caption: Figure S14. The full list of DEGs and pathways is presented in Additional file **2**  Additional file 2: The full list of DEGs and pathways
Genes (12): IL23A KLRK1 GFAP GHRH KRTAP4-4 FABP1 ERO1B LXN GRK2 H2BC1 RABEP1 SBSPON

Column: 12967_2022_3777_MOESM2_ESM.xls-2-SignificantBioPathways-Unnamed_146
Caption: Figure S14. The full list of DEGs and pathways is presented in Additional file **2**  Additional file 2: The full list of DEGs and pathways
Genes (12): ETS1 SPARC KNG1 KRTAP4-5 RABEP2 GHRHR MAGEA3 H3-3A FADD GFOD2 IL24 GRK3

Column: 12967_2022_3777_MOESM2_ESM.xls-2-SignificantBioPathways-Unnamed_147
Caption: Figure S14. The full list of DEGs and pathways is presented in Additional file **2**  Additional file 2: The full list of DEGs and pathways
Genes (12): GPM6B FAM162A REG1A H3-3B MAP1A GRM5 LAMP3 IL25 EXOC8 SPON1 KRTAP4-6 GHRL

Column: 12967_2022_3777_MOESM2_ESM.xls-2-SignificantBioPathways-Unnamed_148
Caption: Figure S14. The full list of DEGs and pathways is presented in Additional file **2**  Additional file 2: The full list of DEGs and pathways
Genes (12): F11R HEXB KRTAP4-8 GHSR FAS SRPX IL26 GREM1 CRIPTO MAP2K5 HCRT LAMTOR5

Column: 12967_2022_3777_MOESM2_ESM.xls-2-SignificantBioPathways-Unnamed_149
Caption: Figure S14. The full list of DEGs and pathways is presented in Additional file **2**  Additional file 2: The full list of DEGs and pathways
Genes (12): FAP GIP HOMER1 GSN FASLG CRIPTO3 HMGB2 IL27 KRTAP4-9 LCN1 MARCHF7 SRPX2

Column: 12967_2022_3777_MOESM2_ESM.xls-2-SignificantBioPathways-Unnamed_150
Caption: Figure S14. The full list of DEGs and pathways is presented in Additional file **2**  Additional file 2: The full list of DEGs and pathways
Genes (11): LEPR HOOK1 KRTAP5-1 STATH HAPLN2 GIPC1 TFF1 MICAL1 FBLN1 IL3 HOMER2

Column: 12967_2022_3777_MOESM2_ESM.xls-2-SignificantBioPathways-Unnamed_151
Caption: Figure S14. The full list of DEGs and pathways is presented in Additional file **2**  Additional file 2: The full list of DEGs and pathways
Genes (11): TGFA KRTAP5-10 LGALS3 GIPR FBLN2 HORMAD1 TECTA HOMER3 IL31 HAS1 FETUB

Column: 12967_2022_3777_MOESM2_ESM.xls-2-SignificantBioPathways-Unnamed_152
Caption: Figure S14. The full list of DEGs and pathways is presented in Additional file **2**  Additional file 2: The full list of DEGs and pathways
Genes (11): FIS1 TGFB1 GIT1 LPA HSPA1A FBLN5 HPGDS IL32 TECTB HAS2 KRTAP5-11

Column: 12967_2022_3777_MOESM2_ESM.xls-2-SignificantBioPathways-Unnamed_153
Caption: Figure S14. The full list of DEGs and pathways is presented in Additional file **2**  Additional file 2: The full list of DEGs and pathways
Genes (11): TGFB2 HAS3 FBN1 TFPI2 HSPA1B IL33 GJA1 HSF2BP FN1 LPIN1 KRTAP5-2

Column: 12967_2022_3777_MOESM2_ESM.xls-2-SignificantBioPathways-Unnamed_154
Caption: Figure S14. The full list of DEGs and pathways is presented in Additional file **2**  Additional file 2: The full list of DEGs and pathways
Genes (11): FBN2 GLUD1 HMCN1 FNIP1 TGFBI KRTAP5-3 HSPA2 HSPA8 IL34 TGFB3 LRCH1

Column: 12967_2022_3777_MOESM2_ESM.xls-2-SignificantBioPathways-Unnamed_155
Caption: Figure S14. The full list of DEGs and pathways is presented in Additional file **2**  Additional file 2: The full list of DEGs and pathways
Genes (11): IGF1 LRP1 IL36A IL2 THBS1 THBS4 FERMT1 GLUL FOXL2 KRTAP5-4 HPN

Column: 12967_2022_3777_MOESM2_ESM.xls-2-SignificantBioPathways-Unnamed_156
Caption: Figure S14. The full list of DEGs and pathways is presented in Additional file **2**  Additional file 2: The full list of DEGs and pathways
Genes (11): THBS2 THPO LRRK2 INSL3 FURIN IL36B KRTAP5-5 HPSE2 GPER1 FGA IHH

Column: 12967_2022_3777_MOESM2_ESM.xls-2-SignificantBioPathways-Unnamed_157
Caption: Figure S14. The full list of DEGs and pathways is presented in Additional file **2**  Additional file 2: The full list of DEGs and pathways
Genes (11): TIMP1 KRTAP5-6 FGB GPLD1 INSL5 THBS3 IL36G LTF IHO1 FYN HRNR

Column: 12967_2022_3777_MOESM2_ESM.xls-2-SignificantBioPathways-Unnamed_158
Caption: Figure S14. The full list of DEGs and pathways is presented in Additional file **2**  Additional file 2: The full list of DEGs and pathways
Genes (11): GAPDH GPR27 KRTAP5-7 FGF2 ING2 ITCH LXN IL36RN TYMP HSD17B12 THSD4

Column: 12967_2022_3777_MOESM2_ESM.xls-2-SignificantBioPathways-Unnamed_159
Caption: Figure S14. The full list of DEGs and pathways is presented in Additional file **2**  Additional file 2: The full list of DEGs and pathways
Genes (11): GPR68 VEGFA MAGEA3 TINAGL1 IL37 INHBA FGFR4 IBSP GAS6 KRTAP5-8 ITGB4

Column: 12967_2022_3777_MOESM2_ESM.xls-2-SignificantBioPathways-Unnamed_160
Caption: Figure S14. The full list of DEGs and pathways is presented in Additional file **2**  Additional file 2: The full list of DEGs and pathways
Genes (11): JAK1 VEGFB IER3IP1 TNC INHBB GPC3 IL4 KRTAP5-9 FGG GRIK5 MAP2K5

Column: 12967_2022_3777_MOESM2_ESM.xls-2-SignificantBioPathways-Unnamed_161
Caption: Figure S14. The full list of DEGs and pathways is presented in Additional file **2**  Additional file 2: The full list of DEGs and pathways
Genes (11): IL5 VEGFC FLOT1 GPER1 INSL3 KRTAP6-1 JAK2 GRIN3A MAPK7 IHH TNXB

Column: 12967_2022_3777_MOESM2_ESM.xls-2-SignificantBioPathways-Unnamed_162
Caption: Figure S14. The full list of DEGs and pathways is presented in Additional file **2**  Additional file 2: The full list of DEGs and pathways
Genes (10): KRTAP6-2 FLRT2 IL6 MASTL IQCF1 VEGFD GPI TUFT1 KISS1 GRM2

Column: 12967_2022_3777_MOESM2_ESM.xls-2-SignificantBioPathways-Unnamed_163
Caption: Figure S14. The full list of DEGs and pathways is presented in Additional file **2**  Additional file 2: The full list of DEGs and pathways
Genes (12): GRM4 IL7 VGF MMP9 DRC9 MGAT5 GPX1 KRTAP6-3 IMPG1 FMOD LRP6 UMOD

Column: 12967_2022_3777_MOESM2_ESM.xls-2-SignificantBioPathways-Unnamed_164
Caption: Figure S14. The full list of DEGs and pathways is presented in Additional file **2**  Additional file 2: The full list of DEGs and pathways
Genes (11): GRAMD4 MICAL1 KRTAP7-1 FN1 IMPG2 UMODL1 ITGB1 MAGI2 MT3 GRP IL9
